Source: Rummagene, which extracts columns of genes from supplementary tables. Genes are given as human symbols even where the study used another organism, and not in the table's order.

Genes (16): CCT2, CEP120, ACBD5, BBIP1, C2CD3, B9D2, CEP41, CCDC188, B9D1, DBI, AHR, C5AR2, CEP104, CEP83, CEP19, ATOH7
Column: iovs-66-2-12.nxml-Table_1-Unnamed_0

Genes (15): COL9A2, GDF6, DDR1, CRB2, EXOSC2, CISD2, GPR45, ENSA, CLN8, ESPN, FBN3, CLN5, DHX32, DACT2, DSCAML1
Column: iovs-66-2-12.nxml-Table_1-Unnamed_1

Genes (15): IFT80, KIF3B, INVS, MT-CO3, MT-CO2, IFT43, MT-ND2, KATNIP, HKDC1, MT-ATP8, ADGRA3, LZTFL1, LRRTM4, HMX1, MT-CO1
Column: iovs-66-2-12.nxml-Table_1-Unnamed_2

Genes (14): PEX16, PEX14, PROS1, PEX5, PEX11B, PGK1, NEUROD1, PEX3, OPN1SW, PEX19, PISD, PEX10, PPP2R3C, PDE6D
Column: iovs-66-2-12.nxml-Table_1-Unnamed_4

Genes (14): TMEM216, TEAD1, TCTN3, TMED7, SIX6, WDPCP, TMEM107, SMARCA4, TMEM138, USP45, TCTN1, TMEM67, PSEN1, TRIM32
Column: iovs-66-2-12.nxml-Table_1-Unnamed_5

Genes (94): POMGNT1, CRB1, TRNT1, SNRNP200, NYX, KIAA1549, TIMP3, USH1C, CYP4V2, GUCY2D, BBS10, NMNAT1, RPE65, GUCA1B, CDHR1, KCNV2, BEST1, CLRN1, CEP164, CDH23, TMEM231, TRPM1, FAM161A, CNGA3, CACNA1F, IMPDH1, CEP290, PDE6A, GNB3, CNGB3, PRPF8, IFT140, RGS9, IFT38, KIAA0586, ABCA4, CLN3, PEX7, MAK, RCBTB1, RHO, COL11A2, ADAMTS18, RDH12, PDE6B, FSCN2, AFG3L2, PROM1, PCDH15, BBS1, COL2A1, MYO7A, RPGR, PRPF3, CNGA1, MMACHC, PLK4, NBAS, IMPG2, GUCA1A, SRD5A3, CA4, USH2A, TULP1, MERTK, ARL3, PRPH2, NR2E3, TUBGCP4, PRPF31, RGS9BP, RP1, CHM, CRX, ADGRV1, P3H2, RPGRIP1, MKS1, HARS1, SCAPER, RP1L1, EYS, ALMS1, PPT1, MVK, AIPL1, CERKL, CNGB1, RPGRIP1L, RP2, RS1, PANK2, PRPF4, ARHGEF18
Column: iovs-66-2-12.nxml-Table_2-Gene

Genes (87): LRAT, ARL13B, AHI1, BBS12, CTSD, WFS1, ZNF513, RAX2, PLA2G5, PDE6C, COL18A1, OAT, UNC119, TOPORS, PCYT1A, POC1B, PRDM13, COL11A1, TMEM237, TPP1, FLVCR1, HGSNAT, VPS13B, REEP6, NPHP1, FZD4, CDH3, ADIPOR1, IFT81, MFRP, GPR179, KIZ, C1QTNF5, PEX26, EFEMP1, DHX38, ARMC9, CSPP1, ABCC6, KIF11, SPATA7, GRM6, RDH5, MAPKAPK3, COL9A1, ACO2, AMACR, NAGLU, MFSD8, CTNNB1, RP9, ADAM9, CTC1, BBS4, PDE6H, HK1, ABHD12, SAG, PEX13, NRL, KIF7, JAG1, CEP78, BBS2, IMPG1, DHDDS, LCA5, SLC37A3, INPP5E, VCAN, WDR19, KLHL7, GRN, IFT54, MPDZ, CABP4, ELOVL4, NPHP3, LRP5, SLC66A1, ATXN7, TTLL5, POC5, ROM1, SLC25A46, RLBP1, DTHD1
Column: iovs-66-2-12.nxml-Table_2-Gene_1

Genes (95): PITPNM3, RRM2B, PRPS1, RD3, CNNM4, KIAA0753, MTRFR, IDH3B, SEMA4A, PEX1, IFT88, BBS9, MKKS, RDH11, OTX2, CLCC1, GRK1, SCLT1, CWC27, PNPLA6, SLC24A1, IFT172, PRCD, NDP, COL9A3, PEX6, ASRGL1, RAB28, CFAP418, ZNF408, CEP250, ATF6, TTPA, LAMP2, CAPN5, SGSH, MT-ND3, TTC21B, SDCCAG8, GNPTG, NPHP4, TUBGCP6, SPP2, RHBDD2, ARL2BP, TLCD3B, BBS7, OFD1, SSBP1, GNAT1, TSPAN12, ARSG, USH1G, NEK2, CTNNA1, TUB, PEX2, IFT74, PRPF6, IFT27, SLC4A7, TCTN2, MT-CYB, PEX12, IDH3A, ZNF423, RIMS1, DRAM2, ITM2B, LAMA1, CLN6, RGR, CIB2, COQ2, RBP4, MTTP, MT-ATP6, SLC7A14, CC2D2A, GNAT2, RBP3, KCNJ13, PHYH, PAX2, TTC8, BBS5, AGBL5, LRIT3, SLC39A12, ARL6, TREX1, PDE6G, SAMD11, TUBB4B, CACNA2D4
Column: iovs-66-2-12.nxml-Table_2-Gene_2

Paper: PMC11804890
